Source: Rummagene, which extracts columns of genes from supplementary tables. Genes are given as human symbols even where the study used another organism, and not in the table's order.

Genes (1518): FUS, ANP32A, NR2C2AP, MAP3K12, ACAT2, PRIMPOL, SH3RF3, POLE2, IKBIP, LAMA4, GEN1, SLC25A19, SRSF9, ISLR, ARSK, BRCC3, ZBTB8A, RECQL4, POLG2, CDCA7, AUNIP, TIAL1, DDX50, GLT8D1, UNG, CKS2, DAAM2, IQGAP3, MSH6, WDHD1, MORC4, RNF207, COL5A1, PDGFB, HEG1, BARD1, CCDC18, MACIR, LTBP2, CCDC80, FEN1, PBX4, FOXRED2, AP3M2, ATXN1, MCCC2, KDR, FSTL1, PRDM15, CXXC1, ZRANB2, MITD1, BTBD19, FKBP9, MAPDA, GRP, ISOC1, MXRA7, AURKB, ACVR1, GLG1, ELP4, DDX20, E2F7, CNN3, CEP152, SMAD7, ATAD5, E2F2, C1QTNF6, XRCC3, TCEANC2, FBXO5, NUP43, RHOJ, RBM15, VAMP1, NIF3L1, NRP1, LAS1L, SSC5D, SLC12A7, ARHGEF25, SPON2, PAICS, SCARF1, EDRF1, GPX8, HAUS3, STRADA, RRM2, RFC2, CHPF, FGD5, TROAP, DCLRE1B, CCDC34, MRPL42, BIN3, ZNF354B, LIX1L, TXNDC15, L3MBTL3, NEURL1B, NID2, EFCAB11, THBS4, MPDZ, SPATS2, XYLT1, C1orf174, ANAPC5, ALDH1B1, PLEKHG2, KGD4, ACTMAP, DCHS1, RUNX2, ZFP3, SSBP2, SEPSECS, CD93, ZNF697, SSPN, ATG4C, ARHGEF19, CEP44, SUV39H2, HYAL2, F2RL2, P3H4, RANBP1, EFCAB7, NREP, TBCD, RGS16, CDK2, PSRC1, SLIT2, CXCL12, GINS2, SPARC, PRPS2, CBX7, DLG4, SRPX2, PRELID2, WDR62, KCTD17, ARF4, FKBP10, MAT2B, MYCT1, TM7SF3, FN3KRP, FBN1, NOL11, DOC2B, TBXA2R, ZSCAN22, S1PR1, KNL1, ELAC1, EXTL2, FANCE, ITGA11, NEDD4L, SMC3, CDKN1B, STARD13, PCDH17, PNKP, PPID, E2F1, ADAM12, TP73, IRF2, FAM53B, SMNDC1, BICC1, COL18A1, ADAMTS12, ITGB3BP, ABCB7, PLK1, RGS3, HASPIN, TPM1, RIBC2, CCDC59, CHAF1A, LRRCC1, PSMD12, DONSON, MMRN2, COL4A2, UBTD1, ERI1, APOBEC3B, HAT1, TYK2, LARP7, CLEC14A, COA1, TBC1D16, KCNE4, BRI3BP, PRKCA, SURF4, SVEP1, GRK6, SMYD4, TSEN34, HNRNPAB, AIMP1, TEK, C4orf46, VWF, GREM1, SEMA3G, ABI3BP, RMI2, TRMT13, UTP15, SMC6, CPSF3, CENPQ, EZH1, ECSCR, NABP2, SMC2, RMND1, SPC25, SPON1, TSPAN2, ZCWPW1, FBLN1, RFC5, CEP83, PECAM1, CCN1, HSPA9, LIMS1, RIPOR1, TCTN2, SLC68A1, RECK, ARSB, LPAR1, SFI1, INTS12, ESPL1, PRPF38A, RSRC2, PDGFC, MAP3K3, TMEM18, GART, SOD3, CNTNAP1, TAPT1, ASPN, SHOX2, OMD, MRGPRF, DCK, KIF20A, MNS1, INTS7, CPQ, CHTOP, LRP1, GOLM2, HADH, LETMD1, SGO1, DHRS13, INSR, RAD18, FNDC1, COL8A1, IFT25, ZNF10, SRSF7, CENPI, HTRA3, ADAMTS4, JAM3, RNF144A, EBF1, PSIP1, EEF1AKMT2, SETD4, CLIP2, RNF19A, KIF18A, CNRIP1, BCAS2, CLIC4, WDR76, TYW3, KRR1, DDX51, HMGB2, LSM6, C18orf54, SFRP2, DAB2, RAMP3, POLDIP3, NDC1, SFRP4, PBK, INTS9, EMCN, ZC3H8, RAD54L, GMEB1, RNASEH2B, STMN1, ZSWIM9, ZNF66, PCLAF, EXO1, RABL2A, HNMT, ZWILCH, PIP4P1, PRICKLE2, LIMS2, PLVAP, BUB1B, KPNA2, KIF18B, HECW2, SHCBP1, DHFR, HEPH, C17orf75, FZD2, FTO, GALNT10, GIN1, PCDH18, DUT, GUCY1A1, HNRNPH3, PWWP2A, EXOSC9, NUF2, WTAP, FAM114A1, ZNF33B, CCN2, ANGPT2, EYA2, FBLN5, PIMREG, POU6F1, POLE, CSGALNACT1, RBM4B, POLA1, HDAC1, KSR1, ST3GAL2, COL15A1, MICAL2, RASSF8, HELLS, ZNF554, BRME1, ACTA2, SUMO2, LRRC17, ADGRA2, AQP1, ZEB2, MXRA5, PAQR4, SRSF4, HROB, SNAI1, CCN4, CTHRC1, CHPF2, TUBG1, SYT11, BRD8, PASK, WEE1, KIF20B, DCAF16, CASP2, GOLM1, RMND5B, RBBP4, THAP10, EDNRB, NFE2L3, GXYLT2, AVPR1A, MMACHC, ARHGAP28, NFATC4, TYMS, ERCC8, FANCL, MLLT1, CALCRL, GET1, COQ3, LIPE, DCLRE1C, SNX9, ZBTB12, FAM222A, PXDN, PRKG1, HABP4, GCFC2, RANBP3, IQSEC1, PRIM2, NUAK1, AGTPBP1, TCF19, CMTM3, CD276, WNT2, SRSF11, SNAPC5, CENPS, MYO19, C14orf93, ACTR6, DIO2, CREB3L2, ELAVL1, LMO4, NBL1, GFM2, ORC6, LAMC1, VASH1, UTP18, PPA2, GMNN, MCM10, LMOD1, TENM3, CENPC, NUP85, GLIS3, CLMP, ARHGEF15, SANBR, KIF11, ISM1, DIMT1, MMP14, SNRNP48, TMEM39B, TIPIN, NEDD1, FYN, MKI67, SYNGR3, CHRAC1, SKA2, BUB1, CDT1, ILF3, SUV39H1, COPS7B, DOCK11, FAM110D, PCBD2, ORC1, NUSAP1, MMP19, TMEM184B, A2M, DNMT1, SOX17, ETV6, ZNF718, CHSY3, RBMX, SNRPA, BMP1, RBBP7, ENPEP, GAS7, ZNF346, CWC27, GNA12, ADAMTS2, JCAD, WDR31, NSD2, IQCC, TGFB3, FARP1, F2R, MCAM, ZC2HC1A, HNRNPA1L2, TDP1, LOXL3, MUTYH, MEDAG, FLT1, SFSWAP, PDE4A, BRCA1, NANP, GINS1, ARHGAP11A, USP49, CCNF, PDGFRB, TMEM161B, IK, RGL1, DEK, ZBED8, BCL11A, TPX2, MELK, HMGB1, ZEB1, GALNT15, PHLDB1, RAD21, SF3A3, LIN9, TTYH3, RPA2, CENPH, FN1, LGALS1, ARMCX1, PRIM1, RAD51C, RAB23, PPP5C, CEP55, ING5, MARVELD1, RPA1, ENOPH1, ALG6, AXL, DOCK4, PARPBP, CCNB1, ABCC9, HEYL, FAM111B, TCOF1, ITGB5, PSPC1, TIE1, DDIAS, RAD51AP1, PM20D2, TGFBR2, PHGDH, OLFML2B, PHF19, NCAPH2, GGA2, DSCC1, TXLNA, INPP5F, CD99L2, COQ7, ZNHIT3, RTKN2, COL10A1, TIMP2, POSTN, INTS14, LHFPL6, HNRNPA2B1, OIP5, PPP1R8, SATB2, GUCY1B1, TIA1, SDR39U1, CDC25A, ZFP69, PXMP2, BGN, TRIM52, PCBP2, CDC45, ZNF521, ADGRF5, HNRNPD, RNF227, CCNE2, STX2, PIDD1, GINS4, AP4B1, ACKR1, KHDRBS1, CACYBP, HENMT1, FRG1, ANXA6, CCNA2, NCKAP5L, MYL9, TSLIG3B, RAD51, CYB5R3, VRK2, XPO1, AOC3, CDK4, TMEM263, ACSS1, POLA2, DDX55, WNK2, ZNF77, MTBP, ENG, CYTH3, DEPDC1B, LHFPL2, C2orf68, SCARF2, SFXN2, MCM2, CCDC138, TMEM204, GIPC3, COL5A3, NUP62, KIF4A, HLX, BLM, RNASEH2A, CENPF, EDARADD, ARL6IP1, VGLL3, PARP16, ZNF22, EVC, MTFR2, RBM10, TRIM28, XRCC2, THY1, SEMA6B, RHOBTB1, WRAP73, NASP, SF3A2, CALU, LIG1, RCC2, THBS3, HCN3, SLC41A2, CCDC77, CFAP418, GNG11, PSMC3IP, TOP2A, ASPM, BEND6, TACC3, LUM, ZNF75A, PPHLN1, GAS1, DIAPH3, TIMP3, FOXM1, DPY19L3, PMEPA1, RRBP1, GTPBP3, GFPT2, DLL4, HNRNPR, FNDC4, GLOD4, CENPM, MKS1, PAN2, H2AZ1, SLC25A35, TNS3, FMR1, NSMCE4A, BIRC5, CENPK, TMEM201, ETS1, MCMBP, GCDH, SYK, ARMC9, RAB3IL1, DNA2, HAUS8, LYRM7, TBC1D31, RRM1, ZNF566, C9orf72, DSN1, MAD2L1, TLR4, CDKN3, CALHM5, MEIS3, TNPO2, KIF2C, PNRC2, TIMELESS, UBR7, UBE2T, CEP95, STIL, HELQ, EMILIN1, RARRES2, GLIS2, AJM1, TFAP4, LOXL2, MEX3B, LDLRAD4, C3orf80, ZNF70, DGCR8, MYBL2, ANLN, FKBP7, PKMYT1, ADAMTS7, FBLN7, ZSCAN30, UHRF1, DCN, CRTAP, SRSF2, PRR11, ITFG2, POFUT2, ARMH4, E2F8, MAGEH1, FAP, ZNF469, NCAPG, ARHGAP26, PCOLCE, SLFN13, BCAT2, NRF1, ZFP62, FBXL7, MCM5, CSTF3, HNRNPA0, MIS18A, NCAPD2, MED30, VIM, DNAJC8, HNRNPC, ZCCHC10, NEMP1, NEK2, ISCU, DDR2, DPYSL3, MAPRE2, HAUS4, POC1B, DMAC2, RAI2, CLK4, DCLRE1A, NSL1, ZNF76, HNRNPDL, SCAI, HNRNPF, CTIF, IRAG1, MRPS27, OSGEP, NID1, BUB3, CCDC125, CRISPLD2, ASF1B, PRPF38B, KDELR3, PTTG1, CDCA5, KCTD12, THOC3, RNPC3, TNS2, MAPKAPK5, ARHGAP4, NDUFAF7, PKN3, COL4A1, DIP2C, VRK1, ZNF691, NLGN2, TAF15, KIRREL1, ECM2, KIF26B, EXO5, CENPL, PKIG, PNISR, HAUS5, ATP8B2, TESK2, SH3PXD2B, CEP57L1, NAP1L4, ARHGEF17, CETN3, TSC2, VMA21, EID1, SPC24, GNA11, HAUS1, PIK3R3, HHIPL1, LRR1, PPP2R2A, USP1, MCF2L, SRSF10, C11orf96, TBC1D24, LYVE1, SLF1, ZNF700, FZD4, CEP85, NR2C1, HLF, POC1A, CENPN, ZNF367, PTGES3, MFAP2, LAPTM4A, MTRFR, SPARCL1, NRP2, SLC2A10, AMPD2, C5, NUP93, SAE1, ZBED5, TRMT11, SYDE1, IFT81, ZDHHC6, ZNF473, MCM6, DACT1, PCDH12, PTPRB, GPR4, TRO, NAA40, RASA3, TIFA, ENTPD1, ACAD10, TK1, LUC7L2, FIRRM, TOE1, GASK1B, RPP30, FAM149B1, RNF43, DLG3, RAD17, WDR19, ACTG2, PLA2G15, CENPE, TCF4, CEMIP2, ELP3, ADAMTS10, LAMA2, AK2, TUBA1A, VCAN, HNRNPM, PRKAB1, COL14A1, SHMT1, MEIS1, DPT, FLT4, FUT8, ROBO4, CNTROB, CHAF1B, CDKN2A, TTC31, SAP30L, RHOQ, SMG9, PAXBP1, FERMT2, INKA2, DTL, KIFAP3, PARS2, PPP3R1, LAMB1, TULP3, SEPTIN11, RASL12, GPX7, SLC25A14, RAD52, TAF5, PAM, CDC7, LIN52, TP53, BCL6B, CDCA7L, ZNF326, CASP3, ZNF830, CNPY4, CCAR2, PPIP5K1, RHNO1, PRC1, COX11, H2AZ2, PLXDC1, METTL2A, HDAC2, APBB1, JAM2, C1QTNF3, RMI1, CDKN2C, TTK, JADE1, FBXO25, GPATCH1, ATP10A, KDELR2, GPC6, GTSE1, UPF3B, GJA4, LY75, TADA2A, SFPQ, FIBIN, NFYB, RBFOX2, CKS1B, GAS2L3, DDX5, NCAPH, HP1BP3, PLPP4, GLT8D2, TTC3, ZSCAN16, ZNF584, ADPRH, CKAP2, ITGA9, ACVRL1, COL6A1, HEY2, GPN3, VBP1, CENPA, SUGP2, KIFC1, PCNA, MYADM, CLEC3B, LTBP3, C5orf46, ADAMTS14, ESCO2, TMA16, B3GNT9, CSGALNACT2, SKA1, TARDBP, KNSTRN, KYAT1, OLFML1, C12orf43, PPP1R3E, KIF15, HMCN1, TPST1, BLOC1S5, MMS22L, CBX5, MXD3, SPRY1, ZNF544, SAFB2, ADGRL4, FAAP24, POC5, COL12A1, CD302, PTBP2, RBL1, VSTM4, KNTC1, RABL2B, PALLD, KIF24, NEIL3, BST1, CACNA1H, CD248, SRRT, TEX30, PPWD1, ETAA1, CNOT9, PMP22, PODNL1, HTRA1, DDB2, ARHGEF40, ZNF300, MMP2, COL16A1, TAB1, MRPL39, EPDR1, MAGED2, EDNRA, RCCD1, INTS10, SH2D4A, LMNB2, PTMA, TRAPPC13, MTA2, MFGE8, VEGFB, CREB3L1, COL1A1, HNRNPA3, GCH1, SIM2, ZCCHC9, KANK3, OFD1, PIAS4, RCN3, RBMS3, METTL3, MRPL30, ZIC2, ANKRA2, ZNF530, NUP88, BHLHE41, FH, CHCHD3, MYBL1, TMEM119, AFG2A, ARHGAP31, FOXS1, ACP1, NT5DC1, GUSB, BCCIP, SLBP, TOP3A, ZGRF1, PLOD1, SGK3, TIPE1, TMEM97, OARD1, COL1A2, BMERB1, UQCRC1, SRSF1, PLXDC2, CYYR1, CD34, RNF220, PEAK1, CUL9, KCNJ8, NUP54, SPDL1, CEP78, FANCA, SMARCE1, CDK1, OPN1SW, SHLD3, CCNB2, FZD1, XRCC1, PIGK, DEPDC1, COLEC12, CTSK, COL6A2, SSX2IP, FANCI, CDC20, COQ5, PARP2, RBBP9, DAZAP1, GPKOW, RCC1, FAM161A, DLGAP5, LMNB1, ATAD2, MCRS1, RAI14, RAD51D, RASGRF2, FMNL3, MND1, CLN6, SHROOM4, CILP2, DNAJC9, POLD1, NUBP1, KRI1, TFAM, PER3, L3MBTL2, S1PR3, CLSPN, APLNR, COL11A1, HNRNPL, FTSJ3, SPRED1, SEPTIN4, CIT, APOO, GSTCD, RPS6KA2, PHETA2, POLD3, MGME1, PCGF6, CNN1, TRAIP, CENPU, FAM111A, NUP62CL, STARD8, MTHFD1, COQ2, PTK7, MAPK9, PEA15, DLC1, SIMC1, CDC25C, PLPPR4, CKAP2L, C21orf58, ZBTB49, TXNDC16, SPRY4, AURKA, PLBD2, TUBA1B, ATPAF1, PTCD3, CCHCR1, HDAC8, THBS2, CISD2, COPS4, SEC23A, SVIP, SMIM10, RUNX1, PDIK1L, CIAO2A, CDC23, LAMP5, SPAG5, PHF10, PDE3A, PHC2, CPAP, SRSF3, CCDC28A, KANK2, RASEF, TMEM47, C19orf44, FILIP1L, SFXN3, PDGFRA, RAD54B, MAGED1, ANTXR1, SEPHS1, DDX39A, COA7, ADAMTSL2, SLIT3, PNN, PLK4, FMOD, CEP135, ZNF324B, SGCB, SCLT1, TEFM, EFEMP2, PLEKHG6, CSE1L, ITGA5, CHMP7, CDC6, AEBP1, SNRNP40, FGFR1, GGT5, COL3A1, ACYP1, CASP6, FANCB, PODN, PIF1, CDH5, FIGNL1, SGO2, TNFRSF11A, TGFB1I1, SMIM15, UTP6, MRPL37, SULF1, COMP, NONO, TMCO6, FANCC, PLXNC1, ARHGAP19, PRKD1, MSRB3, PARVA, ZCCHC8, ZNF195, PRAF2, MTF2, LDB2, C9orf40, SAFB, TNS1, CNOT7, ANGPTL2, U2AF2, GADD45B, ZWINT, UBXN11, GJA5, CNTRL, RCN1, THAP9, HNRNPH1, CENPO, LAMB2, TONSL, INTS6L, CCNH, KIF14, TK2, ERVK3-1, ERLIN1, RALGPS1, ZNF443, PMAIP1, ANPEP, RACGAP1, IMMT, NUP210, COL6A3, HDAC6, PTBP1, MRC2, TCERG1, CHEK2, CDKAL1, MIS12, RBM14, CALML4, NFATC2IP, PPP1R26, MARCKS, CERCAM, HMGN1, UBE2C, GINS3, DELE1, RBM22, WBP1L, CYBRD1, AOX1, ATXN7L2, PTPRM, IKBKE, PHKA2, REPS2, DIABLO, KCTD9, DHX34, ZNF488, CHN1, LATS2, CCDC25, PKNOX1, HIC1, INPP5B, SASS6, DFFB, P3H1, TTLL4, PDGFRL, NINL, MAP2K7, LUC7L3, CDH11, CSTF2, RFC1, MRPL35, RNF34, RHEBL1, DIXDC1, ZCCHC24, MCM8, SLC25A40, LMCD1, MDH1, EZH2, CALD1, DBF4B, SMPD1, ZNF84, TUBD1, SRSF6, CABLES2, LRRC32, PDZRN3, MSH2, GPBP1, ING1, DDX11, B9D2, EWSR1, PRICKLE1, UIMC1, SLC39A13, POGLUT2, CNOT8, SIGIRR, MATN3, TSHZ3, PRRX1, SSRP1, ARHGAP18, REXO5, HPF1, FAR1, RTL8C, MXRA8, MASTL, OLFML3, RFC3, CWF19L1, LOXL1, CYS1, NTM, SLC39A14, ADCY4, FAF1, FKBP14, IGFBP7, TMEM69, KIF23, TIMM21, LEPROT, SCML1, KANSL2, CLEC11A, EDIL3, PDCD7, ANAPC7, MRAS, GLCE, IL1R1, SDC2, FBLN2, RBPMS, RUSC2, FANCD2, RGS4, PLXND1, FAM76A, ITGA1, CDCA8, ERCC6L, TICRR, TMPO, GPM6B, RBM39, LIN54, TM4SF18, ZNF576, SEC24D, CHSY1, LRRC15, MCM3, HSF2, PPM1G, SELP, APOLD1, IGFBP4, MMP11, DHTKD1, C3orf18, DIPK2B, HSPA14, ERO1B, HJURP, CEP128, AAAS, ESAM, TMEM106C, PKD2, COL8A2, ST7L, MYH9, ZNF232, PTPRG, MCM4, P4HA3, TCEAL7, HMMR, APBB2, CPSF6, TAGLN, SERPINH1, RGS5, PDHA1, EME1, SKA3, GNL2, NCAPG2, NDUFAF6, MAGOH, RFLNB, CDCA2, MTERF2, LZTS1, ARL4C, RUMY2, HSPG2, MED9, S100PBP, INMT, COL5A2, NOX4, SAP30, FAM110B, BRIP1, GRIPAP1, CNTLN, MCPH1, HMGN2, ING3
Column: Table_2.xlsx-Models_genes-Genes
Caption: And these two modules contain 1518 genes, and all the genes are shown in **Supplementary Table 2**  1518 genes information from yellow and blue modules  Click here for additional data file

Paper: PMC7721480
